Paper: PMC7280503
Gene lists read by software from the paper's tables and supplementary files (Rummagene). Names were converted to human gene symbols, whatever the organism studied; row order is not kept.

Column: 41598_2020_66064_MOESM2_ESM.xlsx-Table_S3-Unnamed_3
Caption: SUA was 0.998 after performing a genomic control (1.02 without genomic control) (Supplementary Fig. **S1**)  Supplementary Table S1
Genes (40): ABCG2 ACAD10 ALDH2 ALDH3B1 BCAS3 BRAP CCDC88B CUX2 EHBP1L1 EHD1 FRMD8 HECTD4 MACROD1 MAP3K11 MAP4K2 NAA25 NRXN2 PACS1 PCNX3 PKD2 PLAAT5 POLA2 PPP2R5B RBM14-RBM4 RBM4B RPH3A SART1 SIPA1 SLC17A1 SLC22A10 SLC22A11 SLC22A12 SLC22A25 SLC29A2 SLC2A9 SPP1 TOP6BL TRAFD1 VEGFB WDR1

Column: 41598_2020_Article_66064.nxml--Nearest_gene
Caption: We analysed a total of 6,1**2**  Lead variants associated with SUA from meta-analysis of GWASsKBSMCSLC22A12ABCG2SLC2A9NRXN2NAA25(ALDH2, ATXN2, CUX)SLC17A3, SLC17A2BCAS3
Genes (5): ABCG2 BCAS3 NRXN2 SLC22A12 SLC2A9
